Gene lists read by software from the paper's tables and supplementary files (Rummagene). Names were converted to human gene symbols, whatever the organism studied; row order is not kept.

Genes (246): ABCC3, ACTG2, ACTL6B, ADAM12, ADAMDEC1, ADGRE1, ADM, AEBP1, AMER3, ANXA1, ANXA2, AREG, BCL2A1, C1R, C7orf57, CA3, CA9, CACNA1B, CACNG2, CACNG3, CASP4, CBLN1, CCL2, CCL20, CCN4, CCR2, CD163, CD48, CHD5, CHGA, CHI3L1, CHI3L2, CHRM1, CHRNA4, CHRNA9, CLCF1, CLEC12A, CLEC5A, CLIC1, CMKLR2, COL1A1, COL1A2, COL3A1, COL4A1, COL5A1, COL6A2, COL6A3, COL8A1, COXFA4L3, CP, CPLX2, CSMD3, CSTA, CTHRC1, CUX2, CXCL10, CXCL8, DDIT4L, DES, DMRTA2, DPEP1, DPYD, DSG2, DYNLT5, ELFN2, EMP3, EN1, ESM1, F13A1, F2RL2, FAM20A, FAP, FCGBP, FCGR2B, FCGR2C, FMOD, FPR2, FPR3, G0S2, GABRA1, GABRG2, GALNT5, GBP5, GDF15, GLRA3, GPNMB, GPR65, GPR82, GPRC5A, GPX8, GRIN1, GZMA, HAMP, HLA-DQA1, HLA-DRA, HMGA2, HOXA1, HOXA10, HOXA2, HOXA3, HOXA4, HOXA5, HOXA7, HOXB2, HOXB3, HOXB4, HOXB7, HOXC10, HOXC11, HOXC13, HOXC6, HOXC9, HOXD10, HOXD11, HOXD13, HOXD9, HPD, HPSE2, HRH3, IBSP, IDO1, IFI30, IGF2BP2, IGF2BP3, IGFBP2, IGFBP3, IL13RA2, IL1R2, IL1RN, IL2RA, IL6, INA, JPH3, KCNT1, KDELR3, KRT75, KSR2, KYNU, LIF, LOX, LRRN4CL, LRTM2, LSP1, LTF, LUM, LYZ, MAP1LC3C, MAP3K7CL, MARCO, MCUB, MEOX2, MGP, MMP7, MMP9, MOXD1, MS4A6A, MSR1, MYBPH, MYO1G, MYT1L, NKX2-5, NNMT, NOX4, NSG2, OPALIN, OR51E1, OSR2, OTP, PAK5, PAX3, PCDH11X, PCDH15, PCOLCE, PCSK2, PDCD1LG2, PDLIM1, PDLIM4, PDPN, PI3, PITX1, PLA2G2A, PLAU, PLAUR, PLBD1, PLEK2, POSTN, PRLHR, PTPN22, PTPN7, PTPRT, PTX3, RARRES2, RBP1, RIMS2, RNASE2, RTP5, S100A4, S100A8, S100A9, SAA1, SCRT1, SERPINA1, SERPINA3, SERPINA5, SERPINE1, SFRP4, SH2D4A, SHANK2, SHOX2, SLC11A1, SLC1A6, SLC47A2, SLC8A2, SNAP91, SOCS3, SPAG4, SPHKAP, SPOCD1, SPP1, SRPX2, SSTR1, ST8SIA3, STAC, STC1, STEAP3, SVOP, TGFBI, THBS1, TIMP1, TMEM71, TMT1B, TNFAIP6, TNFRSF11B, TNFRSF12A, TNFSF12-TNFSF13, TNR, TREM1, TRPM8, TUBA1C, TYMP, UNC13C, USH1C, VDR, VSTM2A, WSCD2, ZDHHC22
Column: v1.xml-Table_4-Id

Paper: PMC4985442
